Source: Rummagene, which extracts columns of genes from supplementary tables. Genes are given as human symbols even where the study used another organism, and not in the table's order.

Genes (13): ATM, BIRC3, BTK, EGR2, FBXW7, MYD88, NFKBIE, NOTCH1, PLCG2, POT1, SF3B1, TP53, XPO1
Column: BLOODA_ADV-2022-008821-mmc2.xlsx-AllVariants_PreFiltered_October-Unnamed_7; BLOODA_ADV-2022-008821-mmc1.pdf-0-Gene
Caption: Supplemental Tables

Genes (11): ASXL1, BRAF, EP300, IKZF3, KMT2D, KRAS, MED12, MGA, RPS15, SPEN, ZNF292
Column: BLOODA_ADV-2022-008821-mmc2.xlsx-Supplemental_table_3-Unnamed_7
Caption: Supplemental Tables

Paper: PMC10279547
